Paper: PMC3038285
Source: Rummagene, which extracts columns of genes from supplementary tables. Genes are given as human symbols even where the study used another organism, and not in the table's order.

Column: IJPhS-70-609.nxml--Parameters
Caption: and polypasdone XL in order to assess their role on drug release (Table 2). **Table 3**  COMPARATIVE PHYSICAL AND REHOLOGICAL PARAMETERS OF FORMULATIONS F1 - F7F1F2F3F4F5F6F7
Genes (5): ATP5PF, F2, F3, F5, F7
